Gene lists read by software from the paper's tables and supplementary files (Rummagene). Names were converted to human gene symbols, whatever the organism studied; row order is not kept.

Genes (5): SLC25A2 CCL21 SLC7A3 SLC6A14 SLC7A1
Column: cancers-13-03541.nxml--Cancer
Caption: of SLCs such as SLC6A14, SLC7A3, SLC7A9, etc. to meet their high arginine demand (**Table 1**)  Summary of arginine transporters (solute carriers) in cancer vs. immune cellsSLCSLC7A1SLC6A14SLC7A3SLC7A9/SCL3A1SLC214C1SLC25A2

Paper: PMC8306961
